Paper: PMC3082889
Gene lists read by software from the paper's tables and supplementary files (Rummagene). Names were converted to human gene symbols, whatever the organism studied; row order is not kept.

Column: supp_gkq1269_TableS3.xls-RC-Associated_Gene_Name
Caption: Supplementary Data
Genes (22): MRPS9, ATPAF1, MRPL35, MRPL32, ISM1, MRPL20, NARS2, MRPL10, MRPL11, MRPL24, UQCC1, IDH1, MRPL15, PET117, MRPL40, MRPL19, COX10, MRPS17, MST1, MRPL13, MRPL4, MRPL12
